Gene lists read by software from the paper's tables and supplementary files (Rummagene). Names were converted to human gene symbols, whatever the organism studied; row order is not kept.

Genes (135): HNRNPU, RPL26, RPS2, SF3B1, PIK3CD, RPL24, FOXP1, EIF3M, RPLP0, PPIA, TPM3, RPS27A, ARPC1B, KMT2E, UBE2Q1, BCLAF1, HSP90B1, HNRNPK, BTG1, SPTBN1, SERBP1, FAU, CELF1, RPL36AL, RPS14, EIF3H, HNRNPM, RPL23, PCBP1, HNRNPDL, RPS10, TUBB, YWHAZ, ARPC2, RPS9, RPS23, DHX15, PTMA, HUWE1, CNOT2, XRN2, RPS15, RPL4, RPL14, RPS26, EEF1A1, RPS7, RPL15, HNRNPA2B1, RPS27, RPL13, YWHAE, CSDE1, RPS13, CDC42, H3-3A, RPL37, NEFM, EIF4G2, BTF3, RPL30, RPL6, ARF6, RPS3, CHD3, CFL1, CAPZB, ACTG1, HECTD1, RPL22, RPLP1, RPL11, DDX17, RPL10L, UBR4, EEF1G, PGK1, PPP1CC, PRPF8, SRSF2, RPS24, PUM2, HNRNPF, SATB1, NPM1, HNRNPH1, CELF2, MORF4L1, UBE2D3, RPL32, RAP1A, PICALM, PPP2CA, DDX5, RPL29, RPS8, SNX5, H2AZ1, SERF2, HNRNPAB, CTNNB1, HNRNPA3, MBNL1, LCP1, CNOT1, DDX3X, RHOA, EIF5A, UBB, YBX1, CYRIB, RPS25, PFN1, SRSF1, RPS19, EIF4A2, ATP5F1B, HNRNPL, RPSA, HNRNPD, PTP4A2, RPL7A, RPL27, RPL35, ACTB, EEF2, LDB1, RPL19, PSMA6, HSP90AB1, UBC, RACK1, CSNK1A1, UBA52, RPS18
Column: pone.0333355.s007.docx-0-Gene_ID

Paper: PMC12483224
